Paper: PMC12724274
Gene lists read by software from the paper's tables and supplementary files (Rummagene). Names were converted to human gene symbols, whatever the organism studied; row order is not kept.

Column: jvi.01597-25-s0006.xlsx-Sheet2-PTGDS
Genes (65): LRRN3, ITGB1, S100A12, TUBB1, PPBP, GNLY, DUSP2, HOPX, CCL3L3, IFI44L, PF4, KLRB1, CLIC3, MYL9, FCN1, PMAIP1, EPSTI1, CCL4L2, ACTN1, PRSS23, LAIR2, LY6E, LEF1, HBA2, XCL2, CCL4, IFI6, CCR7, FCGR3A, GZMK, TTC38, GPR183, KLRF1, RCAN3, CST3, IFI27, JUN, S100A9, PTGDR, ZNF683, SPON2, ASCL2, CLU, ISG15, CMC1, RHOC, SH2D1A, MX1, S100A8, COTL1, PRF1, MAL, MNDA, LYZ, TYROBP, LST1, SPARC, FGFBP2, NRGN, CD160, TIGIT, CCL3, GZMB, CAVIN2, TRABD2A

Column: jvi.01597-25-s0006.xlsx-Sheet2-GZMH
Genes (66): GPR183, S100A9, ITGB1, RCAN3, GZMK, TTC38, COTL1, LAIR2, S100A12, MAL, CLU, GZMB, IFI27, IFI6, MNDA, TIGIT, CST3, EPSTI1, SH2D1A, LST1, TYROBP, LEF1, SPARC, LRRN3, SPON2, CCR7, ASCL2, FCGR3A, CCL3, NRGN, HOPX, FCN1, KLRB1, ACTN1, CCL4L2, XCL2, GNLY, CCL3L3, FGFBP2, PPBP, TRABD2A, PRF1, LYZ, CLIC3, CAVIN2, DUSP2, IFI44L, RHOC, LY6E, JUN, ZNF683, S100A8, TUBB1, PTGDR, PTGDS, MYL9, CD160, KLRF1, PRSS23, CMC1, PMAIP1, CCL4, ISG15, PF4, MX1, HBA2
